Paper: PMC6858560 (part 3 of 4)
Gene lists read by software from the paper's tables and supplementary files (Rummagene). Names were converted to human gene symbols, whatever the organism studied; row order is not kept.

Column: NIHMS1538530-supplement-Supplementary_Tables.xlsx-Supplementary_Table_11-Supplementary_Table_11_Aberrant_Splicing_Events_in_SRSF2_Single-mutant_AML_Patients_from_the_Leucegene_Cohort
Genes (1593): AAAS, AACS, AAMP, AARSD1, AATF, ABCA7, ABCC1, ABCD4, ABHD14A-ACY1, ABHD14B, ABHD16A, ABHD18, ABHD2, ABHD3, ABI1, ABI2, ABTB1, ACAD10, ACAD11, ACADS, ACADVL, ACAP3, ACCS, ACOT8, ACSL5, ACSS1, ACTL6A, ACTR10, ACTR1A, ACTR1B, ACTR6, ADA, ADAM10, ADAM28, ADARB1, ADCY3, ADCY7, ADD1, ADHFE1, ADNP, ADNP2, ADPGK, AGBL5, AGO3, AGPAT5, AGTPBP1, AHCY, AHCYL1, AHNAK, AK6, AKAP8, AKAP9, AKNA, AKR1C3, ALAS1, ALDH16A1, ALDH3B1, ALDH4A1, ALG11, ALG2, ALG8, ALKBH3, ALKBH6, ALKBH8, ALPK1, AMACR, AMDHD2, AMPD2, AMT, ANAPC5, ANKMY1, ANKRD11, ANKRD13A, ANKRD13D, ANKRD36, ANKRD36C, ANKZF1, ANP32A, ANXA11, AP1G2, AP3S1, AP3S2, AP4B1, AP4M1, APAF1, APBB3, APEH, APEX2, APH1A, APOBEC3B, APOL1, APOL3, APTX, ARAP1, ARB2A, ARCN1, AREL1, ARFIP2, ARHGAP17, ARHGAP19, ARHGAP25, ARHGAP27, ARHGAP30, ARHGEF2, ARHGEF40, ARID1A, ARID3A, ARID5A, ARIH2, ARMC6, ARMC7, ARMH1, ARRB2, ASB8, ASH2L, ASPH, ASTE1, ATAD2, ATAD3B, ATAT1, ATE1, ATF2, ATG2A, ATG5, ATG7, ATG9A, ATM, ATN1, ATOSA, ATP10D, ATP11A, ATP13A1, ATP2B4, ATP2C1, ATP5MF, ATP6V0A1, ATP6V0B, ATP8A1, ATP8B4, ATP9B, ATRIP, ATXN2, ATXN2L, ATXN3, ATXN7L1, AUH, AUP1, AVL9, B3GALNT2, B4GALT1, B4GALT4, BACC1, BAHCC1, BAZ2B, BBOF1, BBS2, BCKDK, BCL11A, BCL2L11, BCL2L12, BCORL1, BECN1, BEX4, BID, BIN1, BIN3, BIRC6, BLM, BLTP1, BMP1, BOD1, BOLA3, BRAF, BRD1, BRD8, BRD9, BTAF1, BTBD3, BTD, C16orf86, C1D, C1orf162, C22orf39, C2CD5, C2orf68, C5orf15, C6orf136, C8orf58, CA5B, CAD, CALHM2, CALU, CAMKK2, CAMTA1, CAP1, CAPN10, CAPN3, CAPN7, CARD19, CARD8, CARF, CARS1, CASP2, CASP3, CASP8, CASP9, CAST, CC2D1B, CCAR2, CCDC174, CCDC28B, CCDC88B, CCDC88C, CCDC91, CCDC92, CCM2, CCNDBP1, CCNL2, CCNT1, CCNT2, CCT5, CD164, CD300A, CD44, CD47, CD83, CD84, CDADC1, CDC25A, CDC26, CDC42SE1, CDCA3, CDK10, CDK19, CDK4, CDK5RAP2, CDK5RAP3, CDKN1C, CDKN2C, CELF1, CELF2, CENPO, CENPU, CEP164, CEP170, CEP295, CEP57, CEP63, CEP76, CEP83, CERS5, CFAP119, CFAP298, CGGBP1, CHD3, CHD4, CHD8, CHFR, CHKB, CHML, CHPF2, CHTF18, CHTF8, CHTOP, CIAO2A, CKLF, CLCN6, CLDND1, CLEC16A, CLEC2B, CLEC2D, CLINT1, CLIP1, CLIP2, CLK2, CLK3, CLK4, CLN3, CLN5, CMC1, CMC2, CMPK1, CNDP2, CNN2, CNOT1, CNOT2, CNOT8, CNOT9, CNPY3, CNTRL, CNTROB, COA6, COASY, COMMD4, COPA, COPB2, COQ5, COQ6, COQ8B, CORO7-PAM16, COX18, COX20, CPEB2, CPEB4, CPSF6, CPT1B, CRAT, CREB1, CREB3L4, CREBBP, CRELD1, CRYZ, CRYZL1, CSAD, CSE1L, CSGALNACT2, CSNK1D, CSNK1G3, CSPP1, CTCF, CTNND1, CTNS, CTSL, CUL3, CUL5, CWF19L1, CYB561D2, CYB5D2, CYP20A1, D2HGDH, DAGLB, DALRD3, DAPK1, DAXX, DBNL, DBT, DCAF11, DCAF17, DCAF7, DCAF8, DCAKD, DCLRE1C, DCP1A, DCP2, DCPH1, DCUN1D2, DCUN1D4, DDI2, DDIT3, DDX11, DDX21, DDX3X, DDX42, DDX47, DDX5, DDX56, DDX59, DECR1, DENND1B, DENND4C, DGCR8, DGKA, DGKZ, DHODH, DHRS1, DHRS4, DHRS7B, DHX30, DHX34, DIABLO, DIP2A, DIS3L, DLG1, DMAC2, DMAP1, DMTF1, DMTN, DNAH1, DNAJA1, DNAJB12, DNAJC1, DNAJC10, DNAJC16, DNAJC19, DNAJC27, DNAJC5, DNASE1L1, DNM1L, DNMT1, DOK3, DONSON, DOP1A, DPAGT1, DPEP2, DPH1, DPH2, DPH3, DPH5, DPH7, DPM2, DPP9, DPY19L3, DPYD, DRAM2, DTNBP1, DTYMK, DUS4L, DUSP22, DXO, DYRK1A, EAF1, EED, EEF1A1, EEF1AKMT2, EEIG1, EFTUD2, EGFL7, EGFL8, EGLN1, EHMT1, EHMT2, EIF2B2, EIF4A2, EIF4E3, EIF4G1, EIF4G3, EIF5, ELMO2, EMB, EMC1, EMG1, EMID1, EMILIN2, EML2, ENO2, ENTPD4, ENTREP3, EPB41L2, EPG5, ERG, ERLIN1, ERP29, ESYT2, ETFA, ETFDH, EWSR1, EXO1, EXOSC10, EXOSC3, EXOSC8, EZH2, FADS3, FAHD2A, FAHD2B, FAM107B, FAM131A, FAM135A, FAM149B1, FAM219B, FAM228B, FAM3A, FAM76B, FAN1, FANCD2, FANCI, FANCL, FAR2, FASTKD4, FBH1, FBRS, FBRSL1, FBXO22, FBXO33, FBXW2, FCF1, FCSK, FES, FGD3, FGGY, FHOD1, FIP1L1, FKBP11, FLAD1, FLOT2, FLVCR1, FLYWCH1, FMNL1, FMNL3, FMR1, FNIP1, FOXRED1, FRYL, FURIN, FUZ, FXR2, FYN, FYRD1, GALE, GALK2, GALNS, GALNT6, GALNT7, GAPT, GAPVD1, GART, GATAD2A, GBA2, GBE1, GBF1, GBP5, GFM2, GGA2, GGA3, GGCT, GGCX, GGT1, GIGYF2, GIT2, GK5, GKAP1, GLCCI1, GLOD4, GLT8D1, GLYR1, GMEB1, GMFG, GMIP, GMPPA, GMPPB, GNAS, GNB4, GNL2, GNLY, GNPNAT1, GNPTAB, GOLGA4, GOLT1B, GON4L, GORASP1, GORASP2, GPAT4, GPATCH4, GPBP1, GPBP1L1, GPR137, GPSM2, GRAMD1A, GRINA, GRK3, GRK6, GSAP, GSE1, GTF2E2, GTF3C1, GTF3C5, GUCY1A1, GUSB, GZF1, HACL1, HACL2, HARS2, HBP1, HCFC1, HCK, HDAC6, HDAC7, HDAC8, HDDC2, HECTD1, HECTD3, HELZ, HERC1, HEXA, HGF, HIBCH, HIF1A, HINFP, HIPK1, HIRA, HK3, HLTF, HMBS, HMGCL, HMGCR, HMGXB4, HNRNPA2B1, HNRNPA3, HNRNPC, HNRNPH3, HNRNPM, HNRNPR, HNRNPU, HOMER3, HP1BP3, HPS4, HPS5, HSP90B1, HSPA9, HTATIP2, HTATSF1, HUWE1, HYCC2, IARS1, ICMT, IDE, IFI27L1, IFI44, IFNAR2, IFRD2, IFT122, IFT172, IFT38, IGF2BP2, IKBIP, IKBKB, IKZF1, IKZF5, IL11RA, IL17RA, IL17RC, IL2RG, IL6R, ILK, IMMP1L, INCENP, ING4, INPP5B, INPP5K, INPPL1, INSIG1, INTS11, INTS13, INTS14, INTS3, INTS6, INTS6L, INTS8, IP6K2, IQCB1, IRAK4, IRF5, ITGA5, ITGA6, ITGAL, ITGAX, ITGB1, ITGB3BP, ITIH4, ITM2C, ITPR1, ITPR2, ITPRID2, IVD, IVNS1ABP, IWS1, JAK2, JKAMP, JMJD1C, JMJD7-PLA2G4B, JUP, KANSL2, KANSL3, KAT6B, KATNBL1, KCTD18, KCTD20, KCTD9, KDM1B, KDM2A, KDM3B, KDM6A, KHDC4, KHNYN, KIAA0319L, KIAA0586, KIT, KIZ, KLHL12, KLHL2, KLHL20, KLHL24, KLHL6, KLHL8, KMT2A, KMT5C, KNOP1, KPNA1, KPNA6, KSR1, L3HYPDH, L3MBTL2, L3MBTL3, LAMTOR3, LARP1, LARP4, LAS1L, LATS2, LBH, LCOR, LGALS8, LIG1, LILRA2, LILRB2, LIMS1, LIN52, LLGL2, LMBR1, LMBR1L, LONRF1, LOXL3, LPCAT3, LRPPRC, LRRC14, LRRC25, LRRC27, LRRC28, LRRC70, LRRFIP2, LSM1, LST1, LTAP1, LTB4R, LTBP3, LTBP4, LTO1, LUC7L, LUC7L2, LUC7L3, LYSET, M6PR, MADD, MAEA, MAN2C1, MANBA, MAP3K1, MAP3K12, MAP4K2, MAPK8, MAPK8IP3, MAPKAPK5, MAPKBP1, MARCHF6, MARK3, MATCAP1, MBD4, MBOAT7, MBTPS1, MCEE, MCRIP1, MCRIP2, MDM2, MDN1, MDP1, ME2, MED16, MED23, MED6, MEGF6, MEMO1, METTL17, METTL21A, METTL25B, METTL3, MFF, MFSD1, MFSD8, MGLL, MGME1, MIA2, MICAL1, MICALL1, MIF4GD, MINPP1, MIOS, MIS12, MKNK1, MKS1, MLST8, MMP24OS, MMS19, MOB4, MOGS, MOSPD1, MOV10, MPC1, MPHOSPH6, MPI, MPPE1, MPV17, MR1, MRFAP1L1, MRNIP, MRPL2, MRPL22, MRPL33, MRPL51, MRPS11, MRPS12, MRRF, MRTO4, MS4A3, MS4A6A, MS4A7, MST1, MTA1, MTERF1, MTF2, MTHFSD, MTMR10, MTMR14, MTMR2, MTMR3, MTO1, MTRF1L, MTSS2, MTURN, MTX1, MTX2, MUS81, MUTYH, MVB12A, MVP, MX1, MX2, MXD3, MYO15B, MYO18A, MYO9A, N4BP2L1, NAA16, NAA20, NAA38, NAA60, NABP1, NADK, NADSYN1, NAGK, NAGLU, NAPRT, NARF, NARS1, NBEAL2, NCAPD2, NCAPD3, NCAPG2, NCBP1, NCF2, NCKAP5L, NCOA5, NDE1, NDOR1, NDRG1, NDUFA8, NDUFAF5, NDUFAF6, NECAP1, NEDD1, NEK4, NEK6, NELFCD, NFE2L1, NFKB1, NFKBID, NFS1, NGDN, NGLY1, NHERF1, NIN, NKAPD1, NKTR, NLRC5, NLRP3, NLRX1, NOC4L, NOD1, NOL11, NOL8, NOM1, NOP16, NOP2, NOP56, NOP58, NPHP3, NPIPA1, NPL, NPRL2, NPRL3, NQO2, NR1H3, NR2C2AP, NSD1, NSMF, NT5C2, NTMT1, NUDCD2, NUDT22, NUDT5, NUP155, NUP210, NUP214, NUP35, NUP42, NUP50, NUP54, OAF, OCEL1, OCIAD2, ODF2L, OFD1, OGA, OGFOD2, OPA1, ORAI2, ORMDL1, OS9, OSBPL3, OSCAR, OSGEP, P2RX4, P2RX5, P2RX7, P4HA1, P4HTM, PAAF1, PABIR2, PACRGL, PAM, PAN3, PANK2, PANK3, PANK4, PAPOLA, PAPOLG, PAQR3, PAQR6, PARL, PARN, PARP10, PARP4, PARP6, PBX3, PCCA, PCGF3, PCID2, PCIF1, PCK2, PCM1, PCNT, PCNX3, PCNX4, PCYT2, PDCD10, PDCD4, PDE3B, PDE6B, PDLIM2, PER1, PEX1, PFAS, PFDN5, PGAP2, PGAP3, PGGHG, PGPEP1, PGS1, PHB2, PHF12, PHF20, PHF7, PHF8, PHKA2, PHKB, PHYKPL, PIBF1, PICK1, PIDD1, PIGF, PIGG, PIGN, PIGQ, PIK3AP1, PIK3IP1, PIKFYVE, PILRB, PIN1, PINX1, PIP5K1A, PITPNB, PITRM1, PKD1, PKD2, PKN2, PLA2G15, PLA2G4B, PLAGL1, PLAU, PLCB2, PLD1, PLEC, PLEKHA2, PLK4, PLSCR1, PLXNB2, PLXNC1, PLXND1, PM20D2, PMS2, PNISR, POGLUT3, POLA2, POLB, POLG, POLK, POLR1B, POLR1C, POLR1D, POLR1H, POLRMT, POMGNT1, POP5, PORCN, PPA2, PPIA, PPIE, PPIL3, PPM1K, PPOX, PPP1R12A, PPP1R35, PPP1R3E, PPP1R7, PPP1R8, PPP1R9B, PPP2CA, PPP2R5A, PPP2R5C, PPP3CA, PPP4R1, PPP4R2, PPP4R3B, PPP6R2, PQBP1, PRC1, PRDM8, PREB, PRELID2, PREP, PRG2, PRKAA1, PRKACA, PRKACB, PRKAG1, PRKCD, PRKRA, PRMT2, PROSER3, PRPF18, PRPF3, PRPF4, PRPF40A, PRPF8, PRPSAP2, PRR3, PRRC2B, PRRC2C, PRUNE1, PSD4, PSENEN, PSMA4, PSMB9, PSMC3IP, PSMC6, PSMD1, PSMD13, PSMG1, PTAR1, PTBP1, PTBP2, PTCD3, PTGES3L-AARSD1, PTGS1, PTK7, PTPN12, PTPN18, PTPN2, PTPN7, PTS, PTTG1IP, PUM1, PWWP2A, PYROXD1, QTGAL, R3HCC1L, RAB10, RAB18, RAB29, RAB2B, RAB34, RAB44, RAB5B, RAB6A, RABGGTB, RACGAP1, RACK1, RAD1, RAD51, RAD52, RALA, RALGDS, RANBP10, RAPGEF2, RARS1, RASGRP3, RASSF5, RB1CC1, RBL2, RBM10, RBM42, RBM5, RBM6, RCCD1, RCE1, RCN2, RCOR3, RCSD1, RDH11, REC8, RECQL5, RELCH, RELT, RER1, RETREG3, REXO1, REXO2, RFWD3, RGL4, RGS14, RHBDD2, RHBDF2, RHOT2, RHPN1, RIGI, RIMKLB, RINT1, RIPK3, RIT1, RMDN1, RNF121, RNF123, RNF145, RNF146, RNF166, RNF167, RNF170, RNF181, RNF185, RNF19A, RNF31, RNF34, RNF4, RNF44, RNFT1, ROBO3, ROCK1, ROGDI, RPAIN, RPL13A, RPL22L1, RPL28, RPL29, RPL32, RPL36A, RPL37A, RPLP0, RPP30, RPS14, RPS18, RPS19, RPS24, RPS27A, RPS6KA3, RPS6KC1, RREB1, RRM2B, RSRC2, RTEL1, RTN4, RUNX1, RUNX2, RYK, SACM1L, SAMD8, SANBR, SAR1A, SARM1, SCAF11, SCAMP1, SCAMP4, SCAP, SCARB1, SCLT1, SCLY, SCMH1, SCP2, SCRIB, SCYL1, SDAD1, SDCCAG8, SEC16A, SEC24B, SEC24C, SEC31A, SEC31B, SEC61A2, SEC62, SECISBP2, SELENOO, SEMA4D, SENP1, SENP2, SEPSECS, SEPTIN1, SERF2, SERGEF, SERINC3, SERPINB8, SETD3, SETD5, SETDB2, SFI1, SGSM3, SH3BP2, SH3GL1, SHC1, SHLD2, SIGLEC10, SIGMAR1, SIK3, SIN3B, SIRPB2, SIRT3, SIRT5, SKIC2, SLC12A4, SLC12A6, SLC15A3, SLC15A4, SLC16A5, SLC20A1, SLC22A16, SLC25A13, SLC25A14, SLC25A16, SLC25A26, SLC25A29, SLC25A3, SLC25A35, SLC25A36, SLC25A51, SLC26A6, SLC27A1, SLC27A3, SLC30A5, SLC30A6, SLC33A1, SLC33A2, SLC35A1, SLC35B2, SLC35H1, SLC38A2, SLC39A13, SLC39A6, SLC39A9, SLC43A2, SLC44A2, SLC50A1, SLC52A2, SLC66A1, SLC67A2, SLC6A6, SLC9A7, SLC9B2, SLC9D1, SLMAP, SLTM, SMAD2, SMAD4, SMARCC2, SMC4, SMCHD1, SMG7, SMIM19, SMIM29, SNRNP70, SNRPA1, SNX11, SNX14, SNX16, SNX20, SOAT1, SP100, SP140L, SP3, SPAG5, SPAG9, SPART, SPPL3, SPRING1, SPTAN1, SRD5A1, SRD5A3, SREBF1, SREK1, SRPK2, SRSF10, SRSF11, SRSF2, SRSF4, SRSF7, SSBP1, SSBP2, SSH1, ST3GAL6, ST7L, STAB1, STARD3NL, STAT2, STAT6, STAU2, STK16, STK40, STRADA, STRAP, STRN3, STRN4, STX10, STYXL1, SUGP1, SUN1, SUN2, SUPT20H, SUSD1, SYNRG, TAB1, TAF11, TAF15, TAF2, TANGO2, TARBP1, TARS2, TASOR, TATDN3, TAX1BP1, TBC1D10C, TBC1D14, TBC1D2B, TBC1D7, TBCE, TBCEL, TBCK, TBL1XR1, TBP, TCEAL8, TCF3, TCF7L2, TCHP, TCOF1, TDP1, TEC, TENT2, TEP1, TES, TESMIN, TEX30, TFAM, TFEC, TFRC, TGFBRAP1, THAP6, THAP7, THOC2, THOC5, THOC6, THTPA, THUMPD2, THYN1, TIA1, TIAL1, TIMM21, TINF2, TM2D3, TMC6, TMC8, TMEM106A, TMEM106C, TMEM126B, TMEM134, TMEM141, TMEM150A, TMEM161B, TMEM165, TMEM175, TMEM184C, TMEM205, TMEM218, TMEM220, TMEM25, TMEM263, TMEM62, TMEM63A, TMEM94, TMX2, TMX3, TNFAIP2, TNFRSF14, TNFRSF1A, TNFSF12-TNFSF13, TNIP2, TOGARAM1, TOP2B, TOP3A, TOP3B, TOR1AIP1, TOR2A, TP53BP1, TP53I3, TPCN2, TPD52L2, TPM2, TPP2, TRA2A, TRADD, TRAPPC4, TRAPPC6A, TREX2, TRIM11, TRIM14, TRIM5, TRIO, TRIT1, TRMT1, TRMT2A, TRMT2B, TRMT61B, TRMU, TRNT1, TRPM7, TRPV2, TSC22D2, TSEN15, TSNARE1, TSPAN17, TSPAN31, TSPAN32, TSPOAP1, TSTD1, TTBK2, TTC31, TTC8, TTC9C, TTF2, TTLL3, TTLL4, TTLL5, TUBA4A, TUBE1, TUBGCP5, TUG1, TUT4, TXNDC11, TXNDC15, TXNDC16, TXNDC17, TYMP, TYW1, U2AF1L4, UAP1L1, UBA5, UBA52, UBA7, UBAP2L, UBE2D2, UBE2G1, UBE2K, UBE2Z, UBE3A, UBE3C, UBN1, UBP1, UBR2, UBR4, UBR5, UBXN11, UHRF2, ULK4, UNKL, UPF1, UPP1, UPRT, URI1, UROD, USF1, USP21, USP25, USP30, USP4, UTP4, UTP6, VAPB, VARS2, VEGFB, VEZT, VILL, VMP1, VPS26C, VPS29, VPS45, VPS4B, VPS52, VPS8, VTI1A, VTI1B, WARS1, WASF1, WASHC1, WDR24, WDR45, WDR59, WDR75, WDR81, WDR90, WDR91, WIPF1, WIPF2, WNK1, WRN, WRNIP1, WSB1, XAF1, XPO7, XPOT, YBEY, YBX1, YDJC, YIF1A, YIPF4, YJU2B, YME1L1, YPEL3, ZBTB48, ZC3H11A, ZCCHC10, ZCRB1, ZDHHC3, ZDHHC8, ZFAND6, ZFYVE1, ZKSCAN5, ZMIZ1, ZMYND11, ZMYND8, ZNF106, ZNF107, ZNF136, ZNF146, ZNF207, ZNF227, ZNF263, ZNF266, ZNF268, ZNF276, ZNF316, ZNF317, ZNF326, ZNF333, ZNF346, ZNF446, ZNF467, ZNF506, ZNF516, ZNF638, ZNF687, ZNF7, ZNF761, ZNF789, ZNF800, ZNF808, ZNF875, ZNG1A, ZNG1E, ZNG1F, ZRANB2, ZSWIM7

Column: NIHMS1538530-supplement-Supplementary_Tables.xlsx-Supplementary_Table_12-Supplementary_Table_12_Aberrant_Splicing_Events_in_IDH2_SRSF2_Double-mutant_AML_Patients_from_the_Leucegene_Cohort
Genes (578): ABCA7, ABCD4, ABHD14B, ABHD17A, ABHD3, ABI2, ABTB1, ACAD8, ACAP3, ACCS, ADD1, ADPGK, AGER, AIDA, AKAP8, AKAP9, AKIP1, AKR1C3, ALAS1, ALG11, ALG13, ALG2, ALG8, AMBRA1, ANKHD1, ANKMY1, ANKRD13D, ANKRD17, ANKRD36, AP4B1, APH1A, APLP2, APOL1, APOL3, ARFIP2, ARHGAP21, ARHGAP23, ARHGAP30, ARHGEF1, ARHGEF40, ARID1A, ARID1B, ARIH2, ARMC7, ARRB1, ASPH, ATF2, ATG16L2, ATP10D, ATP5MF, ATP8A1, ATP8B3, ATPSCKMT, BACE1, BAZ2B, BCL2L1, BCL2L11, BCS1L, BIN1, BOLA3, BOP1, BRD8, BRD9, BROX, BRWD1, C1D, C1orf159, C1orf52, C6orf89, C8orf58, CAAP1, CAP1, CARF, CARS1, CASP8, CBLB, CC2D1B, CCDC159, CCDC57, CCS, CDK10, CDK16, CDK5RAP3, CDKN2C, CEP164, CEP170, CEP295, CEP57, CEP63, CEP70, CEP97, CFAP298, CGGBP1, CHD3, CHD9, CHEK1, CIRBP, CLCC1, CLEC7A, CLINT1, CLK3, CLK4, CLN3, CLN5, CNDP2, COX18, COX20, CRAT, CREB3L4, CRELD1, CRYZ, CRYZL1, CS, CSAD, CSNK1A1, CSNK1D, CSNK1G3, CSPP1, CTNND1, CUL5, CUL7, CXCL3, CYLD, DALRD3, DCAF11, DCAKD, DDI2, DDIT3, DDX21, DDX3X, DECR2, DGUOK, DHRS11, DHRS4, DHX30, DHX34, DIS3, DLG1, DMAC2, DMTN, DNAJB12, DNAJB14, DNAJC19, DNASE1, DNASE1L1, DOK3, DPAGT1, DPEP2, DPH2, DPH3, DROSHA, DSN1, DVL1, DYNLT1, EAF1, EED, EFCAB14, EGFL8, EHBP1, EHMT2, EIF2B4, EIF4E3, EIF4G3, EIF5, ELMO2, ELMOD3, EMB, ENTPD4, EPB41L2, EPG5, ERBIN, EWSR1, EZH2, FAHD2B, FAM107B, FAM13B, FAM149B1, FAM193B, FAM219B, FAM228B, FBRSL1, FBXO22, FBXW11, FES, FHIP2A, FKBP11, FLOT2, FOXM1, FRS2, FYRD1, GAB3, GALNT11, GANC, GATD1, GCFC2, GDF9, GGA3, GGCT, GIGYF2, GK5, GKAP1, GLCCI1, GLUL, GNB1L, GOLGA4, GOLGB1, GORASP1, GPATCH4, GPBP1, GPBP1L1, GPCPD1, GPR137, GSAP, GTF3C1, GTF3C5, GUSB, HAL, HAUS3, HBP1, HDAC10, HNRNPM, HNRNPU, HOOK2, HPS1, HSH2D, HSPA9, HTRA3, HUWE1, IDH1, IDNK, IFT80, IL11RA, IL12A, IMMP1L, INCENP, INO80E, INTS3, INTS6L, IP6K2, IRAK4, IRF3, ITGA6, IVNS1ABP, JMJD7-PLA2G4B, KAT6B, KHNYN, KIAA0319L, KLC4, KLHL2, KMT2D, KMT5C, KRAS, LARP4, LGALS8, LIG1, LONRF1, LRPPRC, LRRC14, LRRFIP2, LST1, LTB4R, LTBP4, LTO1, LUC7L3, MAN2C1, MAP3K12, MAPK8IP3, MAPKAPK2, MATCAP1, MBD1, MBNL1, MEGF6, METTL17, METTL23, METTL26, METTL6, MGAT4B, MIF4GD, MLLT10, MLST8, MPI, MPPE1, MRNIP, MRPL22, MRPL33, MRPL55, MRPS12, MRRF, MS4A3, MS4A7, MST1, MTA1, MTERF1, MTF2, MTMR14, MTMR2, MTO1, MTURN, MVB12A, MVP, MX1, MXD1, MYCBP2, MYSM1, N4BP2L1, NAA38, NADSYN1, NBEAL2, NCKAP5L, NCOR2, NDE1, NDUFAF6, NDUFAF8, NECAP1, NFE2L1, NFS1, NKAPD1, NLRP1, NOD1, NPC1, NPHP3, NPRL2, NPRL3, NSD1, NTMT1, NUDT2, NUDT22, OBSL1, OCEL1, ODF2L, OGDH, OPA1, OS9, OSBPL1A, OSBPL3, P3H1, PAAF1, PACRGL, PAFAH1B2, PAN3, PARP11, PARP15, PCID2, PDE3B, PDE6B, PER1, PFDN5, PGPEP1, PHACTR4, PHB2, PHF12, PHF8, PHIP, PHYKPL, PIAS3, PIGA, PIGG, PIGN, PIKFYVE, PILRA, PIN4, PIP5K1C, PKN2, PLEC, PLK3, PNISR, POGLUT3, POLG2, POLR1C, POMGNT1, PPHLN1, PPIA, PPIL3, PPM1K, PPP1R7, PPP4R1, PPP4R2, PPP6R3, PRIMPOL, PRMT2, PRPF3, PRPF39, PRPF8, PSMB9, PTGES3L-AARSD1, PUM1, PVR, PWWP2A, PXK, PXMP4, PYROXD1, QSOX2, RAB24, RABL2A, RAD52, RANBP10, RAPGEF1, RAPGEF2, RBCK1, RBM6, RC3H2, RCOR3, RELCH, RER1, RETREG3, RFWD3, RGS14, RHBDD2, RHBDF2, RHOC, RHOT2, RIMKLB, RIT1, RMDN1, RNF34, RNPS1, ROGDI, RPE, RPL13A, RPL29, RPL41, RPS6KA3, RTEL1, RTN4, RUFY1, RWDD2B, SAMD4B, SCAPER, SCARB1, SCLT1, SCYL1, SEC24B, SEC31B, SEMA4D, SERPINB8, SETD5, SETDB2, SF1, SH3BP2, SIGLEC10, SIRT5, SLC25A16, SLC25A26, SLC25A29, SLC25A36, SLC38A2, SLC66A1, SLC9A7, SLC9B2, SLC9D1, SLFN11, SMC1A, SMC6, SMOX, SNAPC5, SNRPA1, SNX20, SP140L, SPTAN1, SRP9, SRPK2, SRSF2, ST6GALNAC4, STAB1, STAU2, STK36, STK40, STRADA, STX10, STX2, SYNGAP1, SZT2, TAB1, TANK, TAOK3, TARS3, TBC1D14, TBC1D24, TBC1D7, TCF7L2, TCOF1, TDP1, TEDC1, TEP1, TEPSIN, TERF1, TESMIN, TFEC, TFIP11, THAP6, THUMPD2, TIA1, TMEM106C, TMEM127, TMEM150A, TMEM170A, TMEM184C, TMEM205, TMEM218, TMEM220, TMEM260, TMEM263, TMEM39B, TMEM41A, TMUB2, TNFAIP2, TNFRSF14, TNRC18, TOGARAM1, TOMM40L, TP53I3, TP53INP1, TPD52L2, TPM3, TRAM1, TRAPPC13, TREX1, TRIM11, TRIM24, TRMT2A, TSPOAP1, TTC9C, TTLL3, TTLL5, TUBE1, TUBGCP6, U2AF1L4, UBA5, UBE3A, UBP1, UGP2, UHRF2, UPP1, UQCC6, UTP6, VAPB, VKORC1L1, VPS26C, VPS4B, VPS8, VTI1A, WDFY2, WDR27, WDR45, WDR54, WDR73, WIPF1, WIPI2, WSB1, XAF1, YBEY, YDJC, YIF1A, ZC3H14, ZDHHC3, ZFTRAF1, ZFYVE27, ZNF136, ZNF207, ZNF227, ZNF254, ZNF264, ZNF266, ZNF276, ZNF316, ZNF331, ZNF43, ZNF446, ZNF467, ZNF516, ZNF544, ZNF655, ZNF783, ZNG1F, ZRANB2, ZSWIM7, ZW10, ZZEF1

Column: NIHMS1538530-supplement-Supplementary_Tables.xlsx-Supplementary_Table_21-Supplementary_Table_21_Aberrant_Splicing_Events_in_TET2_SRSF2_co-mutated_AML_Patients_from_the_TCGA_cohort
Genes (568): AARSD1, ABCA7, ABCB8, ABCD4, ABCF3, ABHD18, ABI1, ABTB1, ACAD10, ACAP2, ACAP3, ACCS, ADAM15, ADAM8, ADGRE2, ADPGK, AGFG2, AKAP10, AKAP13, AKAP8, ALDH16A1, ALG13, ALKBH6, ANAPC15, ANAPC16, ANKMY1, ANKRD36, ANKRD36C, ANXA11, AP4B1, APAF1, APBA3, ARHGAP23, ARMC8, ARPC4-TTLL3, ARRB1, ASCC2, ASPSCR1, ATF2, ATG13, ATG4B, ATG7, ATP2A3, ATP5MF, ATP8B4, ATR, ATXN2, B4GALT3, BAP1, BAZ1A, BAZ2B, BCAP29, BCOR, BLTP1, BOD1L1, BOLA3, BRD3, BRMS1, BTBD3, BTN2A1, BUD13, C1orf122, C3orf62, C6orf136, CABIN1, CAD, CAPN15, CARD8, CASP1, CASP8, CATSPERH, CC2D1B, CCDC88C, CCDC91, CCM2, CD44, CD96, CDC14A, CDCA3, CDK10, CENATAC, CEP192, CEP250, CEP57, CEP85, CHCHD7, CHD3, CHEK2, CHFR, CHST11, CKAP2, CLEC2D, CLIP2, CLN3, CLTC, CMIP, CMPK1, COASY, COG2, COQ8A, CORO7, CPNE1, CREB1, CREB3L4, CRTC1, CRYZ, CTDP1, CTNND1, CUL9, CWF19L1, CYTH1, DBP, DDI2, DENND3, DENND4B, DEPDC5, DERL1, DGKA, DGUOK, DHDDS, DHX29, DHX38, DHX40, DLG1, DMAC2, DMXL1, DNAJC2, DNAJC5, DNASE1L1, DNM1L, DNM2, DNPEP, DOCK2, DPAGT1, DPH5, DRAM2, DRG2, DTX2, DUS3L, DVL2, DXO, DYNC1I2, DYNC1LI2, ECT2, EFCAB14, EFL1, EHBP1L1, EHMT2, EIF2B4, EIF4E, EIF4E3, ELMO1, ELMOD3, ELP2, EMC1, EMID1, ENTR1, EP400, EPDR1, EPS15L1, ETAA1, EZH1, EZH2, FAM193B, FAM219B, FAM3A, FAM76B, FASTKD4, FBXW11, FEM1C, FES, FHIP2B, FIP1L1, FIRRM, FKBP11, FLOT2, FMNL1, FMR1, FOXN3, FRG1, FUZ, FYN, GADD45A, GALK2, GALT, GBGT1, GGA3, GGCT, GLYR1, GMIP, GMPR2, GNAS, GOLGA2, GOSR1, GPBP1L1, GPCPD1, GPS1, GRK3, GSK3B, GSTZ1, GTF3C5, GUK1, HACL1, HCK, HDAC6, HDAC8, HEXA, HMGB1, HNRNPH1, HNRNPM, HNRNPU, HSD17B4, HUWE1, HYAL3, IDH3A, IDUA, ILRUN, IMPDH1, INTS13, INTS3, INTS6, ITFG2, ITGA5, ITGAM, ITGB1BP1, ITPR1, JAK2, JMJD7-PLA2G4B, KANSL2, KARS1, KCTD20, KDM2A, KDM4B, KDM5C, KIAA0319L, KIF22, KIT, KMT2C, KMT2D, LAIR1, LDAH, LDB1, LDLRAP1, LETMD1, LGALS3BP, LPXN, LRCH3, LRRFIP2, LSM1, LSM6, LST1, LTB4R, MACF1, MADD, MAN1A2, MAN2A2, MAN2C1, MAP4K4, MAPK12, MAPK8IP3, MAPKAP1, MCM8, MCRIP1, MCTP2, MDC1, MDP1, METTL16, METTL23, METTL8, MFN2, MICA, MIF4GD, MKNK1, MLYCD, MMS19, MPHOSPH9, MPI, MPV17, MRM3, MRNIP, MRPS25, MRRF, MRTO4, MTA1, MTAP, MTERF4, MTF2, MTFP1, MTHFSD, MTO1, MVB12A, MYCBP2, NAGPA, NBAS, NBEAL2, NBN, NCOA2, NDE1, NDST1, NELFA, NF1, NFU1, NLRC5, NMD3, NOC4L, NOTCH2, NPEPPS, NPHP3, NPRL2, NPRL3, NSMF, NSRP1, NUMB, NUP133, OCEL1, ODF2, OFD1, OGFOD3, ORC4, OSBPL1A, OSBPL3, OSBPL5, OSBPL9, P2RX4, P4HTM, PAN2, PAN3, PARP10, PARP8, PARPBP, PBRM1, PCED1A, PCF11, PCNX1, PDCD11, PDE7A, PDIA5, PDK1, PDSS1, PEDS1-UBE2V1, PGGHG, PGPEP1, PHC3, PHF8, PHPT1, PHYH, PIBF1, PICALM, PIGH, PIGO, PIGQ, PIGU, PIK3C3, PIK3CB, PIP4K2A, PIP5K1C, PITRM1, PLB1, PLCB2, PLD4, PLEKHB2, PNISR, PNPLA6, PNPLA8, POLL, POLM, POMGNT1, POP4, PPAN, PPIE, PPIL3, PPM1B, PPM1M, PPP6R3, PPRC1, PRKAR2A, PRMT7, PRP4K, PSMD2, PTBP3, PTCD3, PTOV1, PTPN7, PUS7, QSOX1, R3HDM1, R3HDM2, RAB40C, RAB44, RACGAP1, RAD1, RAD17, RAD50, RAD51, RAD51AP1, RANBP10, RANBP3, RAP1GDS1, RAPGEF1, RAPGEF6, RASA3, RASSF4, RELCH, RELT, RETREG3, RHBDF2, RHNO1, RHOT2, RIPOR1, RIPOR2, RIT1, RITA1, RNF111, ROGDI, RPE, RREB1, SAP25, SART1, SAT1, SCAMP1, SCARB1, SCFD2, SCLT1, SCMH1, SCRN2, SEC24B, SEMA4D, SERPINB8, SETD5, SFI1, SGSM2, SH3BP1, SHPRH, SIKE1, SLC16A3, SLC25A28, SLC25A29, SLC25A39, SLC25A44, SLC35A1, SLC35A3, SLC35F5, SLC38A10, SLC39A11, SLC43A3, SLC7A6OS, SLC9D1, SLMAP, SLTM, SMG7, SMPD1, SNX14, SNX20, SNX27, SOCS7, SPAG9, SPAST, SPEN, SPTAN1, SRD5A3, SRPK2, SSH3, ST3GAL6, STAB1, STAT3, STAU1, STRAP, STRN4, STX4, STXBP5, SUCO, SUN2, SUPT20H, SYNGR1, SYNRG, SZT2, TAF1C, TAGAP, TAMM41, TBC1D23, TBC1D24, TCP1, TENT2, TFAM, TFB2M, TFEC, THADA, THAP6, THOC1, THOC5, THUMPD2, TIMM10B, TIMM17B, TIMM23B, TLK2, TMC6, TMEM120A, TMEM161A, TMEM161B, TMEM175, TMEM183A, TMEM209, TMEM219, TMEM260, TNFRSF14, TOM1L2, TOP3B, TPCN2, TPD52L2, TPM3, TRAF3IP3, TRAPPC14, TRIM11, TRMT2A, TSC2, TSG101, TSSC4, TTC3, TTC7A, TUT1, TYK2, UAP1L1, UBA5, UBE3A, UBR1, UBXN11, UGGT1, UHRF1, ULK1, UPF3A, UPP1, USP19, USP33, USP34, USP48, USP9X, VARS2, VEGFA, VKORC1, VPS54, WDR45, WNK1, WSB1, YIPF2, YIPF4, YTHDC2, ZAP70, ZBTB44, ZBTB48, ZC3H11A, ZDHHC17, ZFP91, ZGPAT, ZNF106, ZNF146, ZNF451, ZNF516, ZNF562, ZNF618, ZNF638, ZNF655, ZNF692, ZNF740, ZNF746, ZNF76, ZNF808, ZNF83, ZZEF1

Column: NIHMS1538530-supplement-Supplementary_Tables.xlsx-Supplementary_Table_22-Supplementary_Table_22_Aberrant_Splicing_Events_in_TET2_SRSF2_co-mutated_AML_Patients_from_the_Beat-AML_cohort
Genes (907): AAMP, AARS1, AARS2, AATF, ABCA7, ABCB7, ABCC1, ABCD3, ABHD10, ABHD14B, ABI2, ABLIM1, ABR, ABTB1, ACACA, ACADM, ACAP3, ACER3, ACOT8, ACP6, ACSS1, ACTR6, ADGRG1, ADPRH, AFF4, AIFM1, AKAP10, AKAP11, AKAP17A, ALAS1, ALDH3B1, ALKBH6, ALKBH8, AMACR, AMBRA1, AMPD3, AMT, ANAPC5, ANKMY1, ANKRA2, ANKRD13D, ANKRD36, ANKRD36C, ANKRD42, AP1G2, AP4B1, AP5Z1, APC, APEH, APTX, AQP3, ARFIP2, ARFRP1, ARHGAP19, ARHGAP30, ARHGEF40, ARID1A, ARL6IP4, ARMC6, ARMC8, ARRB2, ASH2L, ATAD2B, ATAD3B, ATE1, ATF2, ATG7, ATG9A, ATM, ATP11A, ATP2C1, ATP5MF, ATP6V0A1, ATP8A1, ATRIP, AUP1, B3GALNT2, B3GNT5, B4GALT1, B4GALT2, B4GALT4, B4GALT5, BACC1, BANF1, BANP, BCAP29, BCKDK, BCL2L12, BCL2L2, BCS1L, BDH1, BIRC6, BLTP3A, BLZF1, BMS1, BOD1, BOD1L1, BOLA3, BORA, BRAF, BRCC3, BRD9, BRMS1L, BRWD1, BSDC1, BSPRY, BTN3A1, C12orf43, C15orf40, C2CD2L, C8orf44-SGK3, CACNA2D4, CAD, CAPN7, CARF, CASP8, CBR4, CC2D1B, CCDC66, CCDC88B, CCNL2, CCNY, CCT5, CD300A, CD96, CDK10, CDK4, CEBPZOS, CEP104, CEP131, CEP164, CEP192, CEP43, CEP57, CEP57L1, CFAP20, CFAP298, CHD1L, CHD2, CHD3, CHTF18, CHTOP, CHUK, CLIP1, CLK3, CLK4, CLTC, CMPK1, CNOT1, CNPY4, CNTRL, COA1, COG4, COPB2, COQ10A, COQ5, COQ6, CPD, CPNE1, CRLS1, CRYZ, CRYZL1, CSF3R, CSGALNACT2, CSNK1D, CSNK1G2, CSNK1G3, CTNNA1, CTU2, CUL9, CUTA, CUTC, D2HGDH, DALRD3, DARS1, DAXX, DBR1, DCAF11, DCAF8, DCAKD, DCK, DCLRE1C, DDIT3, DDX46, DDX60L, DENND4C, DESI2, DEXI, DHX30, DICER1, DMAC2, DMXL1, DNAH1, DNASE1, DNASE1L1, DOCK5, DOCK7, DONSON, DOP1A, DPAGT1, DPEP2, DPH2, DPH3, DPM2, DPY19L1, DRAM2, DTNBP1, DUS3L, DVL1, DXO, ECHDC1, ECHDC2, ECI2, ECSIT, EEF1AKMT2, EFCAB14, EGLN1, EHBP1, EHMT2, EIF1AD, EIF2AK4, EIF2B4, EIF3B, EIF4E3, EIF4G3, ELMO2, ELP2, EMID1, EML2, ENO3, ENTPD4, ENTPD6, ENTR1, ENTREP3, EPB41L2, EPRS1, ERI1, ERLIN1, ETFA, ETV6, EWSR1, EXOC3, EZH1, EZH2, FAAP20, FADS3, FAHD2A, FAM114A2, FAM131A, FAM149B1, FAM193B, FAM91A1, FANCE, FANCI, FCAR, FCHSD2, FERRY3, FES, FHIP2B, FKBP11, FLAD1, FLOT2, FLYWCH1, FNBP4, FNTA, FOXK2, FOXM1, FOXRED1, FUZ, FYN, GALNT6, GALNT7, GAPVD1, GBA2, GBE1, GBF1, GET4, GFI1B, GFM2, GGCT, GIGYF2, GK, GLA, GLRX3, GLT8D1, GMFG, GNAS, GNPAT, GNPDA2, GOLGA4, GORASP1, GPBP1L1, GPD2, GRN, GTF2H1, GTF3C5, GTPBP3, GUF1, HACE1, HACL1, HARS2, HAUS2, HCFC1, HCFC1R1, HCFC2, HDAC5, HDAC7, HEATR3, HIVEP1, HK1, HLA-C, HMBS, HMG20A, HMGCR, HSD17B8, HSDL1, HSF4, HSPA9, HTRA2, HUWE1, HYPK, IDH1, IFI27L1, IFRD2, IFT140, IFT172, IL17RA, IL6R, IMMP1L, IMP4, INPP5A, INTS13, INTS3, IP6K2, IPO8, IPO9, IQCB1, IQGAP2, IRF3, IRF5, ITFG1, ITGB1, ITGB1BP1, ITGB3BP, JADE2, JARID2, JDP2, JMJD6, JMJD7-PLA2G4B, JOSD1, KAT6B, KATNAL1, KCNN4, KCNQ1, KCTD20, KDM2B, KDM4C, KDM5A, KDM5B, KDM5C, KIAA0319L, KIF20B, KIZ, KLC1, KLF6, KLHL12, KLHL2, KLHL5, KMT2B, KMT2D, KMT5B, KMT5C, KPNA1, KSR1, LARP4, LARP4B, LATS1, LATS2, LGALS8, LIAS, LILRB1, LIN54, LMF2, LONP2, LPGAT1, LRPPRC, LRRFIP2, LRRK1, LSM1, LST1, LTB4R2, LTO1, LZIC, LZTFL1, MADD, MAEA, MAK16, MAN2A2, MAN2C1, MANBAL, MAP3K12, MAP3K4, MAP4K2, MAPK8IP3, MAPK9, MAPKBP1, MARCHF6, MARCHF7, MARK3, MATCAP1, MCCC1, MCFD2, MCM7, MCRIP2, MDH1, MED16, MEGF6, MEMO1, METTL17, MGA, MICAL2, MICU2, MIF4GD, MIOS, MLH1, MLYCD, MMAB, MOGS, MORN1, MPHOSPH6, MPI, MPP1, MPV17, MR1, MRNIP, MRPL22, MRPL33, MRRF, MS4A6A, MSI2, MSTO1, MTA1, MTA3, MTHFD2, MTMR12, MTMR14, MTO1, MTOR, MTR, MTRF1L, MTX2, MX1, MYG1, N4BP1, NAGK, NAGLU, NAGPA, NARF, NARS2, NBEAL2, NBPF11, NBPF26, NBR1, NCOR1, NDC1, NDUFAF3, NDUFAF5, NDUFAF6, NECAP1, NEK4, NET1, NFATC1, NFATC2, NFE2L1, NFKBID, NFS1, NGLY1, NIFK, NIPAL2, NLRC3, NLRX1, NOL8, NOP2, NOP9, NPC2, NPHP3, NPRL2, NPRL3, NR1D2, NRAS, NSD1, NSMCE2, NT5C2, NTMT1, NTPCR, NUCB2, NUDT5, NUDT9, NUMB, NUP107, NUS1, NUSAP1, OBI1, ODF2L, OGFOD2, OS9, OSBPL11, OSBPL2, OSBPL3, OSBPL7, OSGEP, OTUD3, OTUD5, P2RX5, P4HTM, PABPC4, PALS1, PAPOLA, PAQR3, PAQR4, PARL, PARP6, PARP9, PARVG, PCF11, PCID2, PCK2, PCM1, PCNX4, PCYT2, PDE3B, PDHA1, PDIK1L, PDK1, PDK3, PDZD11, PELI1, PER1, PEX7, PFDN2, PGPEP1, PHF12, PHF19, PHF7, PHF8, PHIP, PHKB, PIBF1, PICK1, PIDD1, PIGG, PIGN, PIK3C3, PIK3CA, PIP4K2A, PIP5K1C, PITRM1, PKD2, PKN2, PLA2G15, PLA2G4B, PLAA, PLCB2, PLD4, PLEC, PLGRKT, PLXNB2, PNISR, PNKP, POLD2, POLDIP3, POLL, POLM, POLR1B, POLR3H, POP5, POT1, PPA2, PPIA, PPIE, PPIL3, PPOX, PPP1R12A, PPP1R8, PPP2R5D, PPP2R5E, PPP3CA, PPP4R1, PRDM8, PRKAR2B, PRPF4, PRR12, PRRC2C, PRRG4, PRXL2B, PSMB9, PSMD4, PTGES3L-AARSD1, PUM1, PUS3, PWWP2A, PXMP2, QPCTL, RAB28, RAB34, RAB44, RABEP2, RABGAP1, RABGAP1L, RABGEF1, RABL3, RALGAPB, RANBP10, RARS1, RASA2, RASSF4, RB1CC1, RBBP5, RBCK1, RBM10, RBM23, RBM28, RBPJ, RC3H2, RDH11, RELCH, REST, REV3L, RFWD3, RFX8, RGS14, RHBDF2, RHOT2, RIC8A, RIMKLB, RIT1, RMP64, RNASEH2B, RNF123, RNF31, RNF4, RNF8, RNH1, RNPS1, ROGDI, RPAIN, RPE, RPL29, RPP14, RPRD1A, RPS6KA3, RRM2B, RRP7A, RSAD1, RSKR, RSL1D1, RSRC2, RTN4, RUFY1, RUVBL2, SAMD4B, SAMD8, SCAI, SCARB1, SCARB2, SCLT1, SCLY, SCRN2, SCYL1, SEC24B, SEC31B, SELENOO, SEMA4D, SESN2, SETD3, SETD5, SETDB2, SFSWAP, SFXN5, SGPL1, SGSM3, SH2B1, SH3BP2, SIK3, SIKE1, SKAP2, SLC15A3, SLC15A4, SLC16A5, SLC19A1, SLC20A2, SLC25A1, SLC25A13, SLC25A14, SLC25A25, SLC25A26, SLC25A29, SLC25A43, SLC25A45, SLC26A6, SLC27A3, SLC35B2, SLC35H1, SLC38A2, SLC5A6, SLC9D1, SLFN11, SLTM, SMARCAD1, SMCHD1, SMG1, SMIM19, SMIM29, SMPD1, SMTN, SNRNP70, SNRPA1, SNX11, SP140L, SPAG9, SPCS1, SPG11, SPICE1, SPPL3, SQLE, SRBD1, SRD5A1, SRD5A3, SRSF2, ST3GAL3, ST7, STAB1, STAT2, STAU2, STK11IP, STK39, STRBP, STRIP1, STT3B, STX10, STYXL1, SUCLG2, SUGP1, SUMF2, SUN1, SUOX, SUPT20H, SUPV3L1, SYNE3, SYVN1, SZT2, TAF2, TAMM41, TARBP1, TARS3, TASOR, TBC1D14, TBC1D2, TBCEL, TBL2, TCF7L2, TCFL5, TDRD7, TECPR1, TEP1, TES, TESMIN, TFB2M, TFRC, THOC6, THTPA, THUMPD2, THUMPD3, TIMCC, TIMM21, TINF2, TLE4, TMC6, TMCO4, TMEM141, TMEM150A, TMEM154, TMEM170A, TMEM184C, TMEM205, TMEM214, TMEM216, TMEM230, TMEM237, TMEM259, TMEM65, TMEM87B, TMUB2, TNFRSF14, TNPO3, TNRC18, TONSL, TOP2B, TOR1AIP1, TP53BP2, TP53I3, TPCN2, TPD52L2, TPP2, TPRA1, TRAPPC1, TRAPPC10, TRAPPC2L, TRAPPC8, TRIM11, TRIM24, TRIM5, TRIM56, TRIP11, TRIP12, TRIP4, TRIT1, TRMT1, TRMT2A, TRPV2, TRRAP, TSEN54, TSPAN14, TSPOAP1, TSTD2, TTBK2, TTC13, TTC14, TTC27, TTC3, TTC8, TTF2, TUBE1, TUBGCP5, TUT1, TYW1, UBA5, UBA6, UBE2K, UBE2O, UBE3A, UBE3B, UBE3C, UBN2, UBP1, UBXN11, UCHL5, UPF1, UPP1, URI1, UROD, USP13, USP24, USP33, USP37, USP4, UTP15, VAPB, VMP1, VNN2, VPS26C, VPS33B, VPS45, VPS4B, VPS8, VRK3, WASHC4, WDPCP, WDR4, WDR45, WDR59, WDR7, WDR74, WDR77, WDR91, WDSUB1, WIPF1, WIPI2, WNK1, WRNIP1, WSB1, XPC, YBEY, YBX1, YDJC, YES1, YIF1A, YTHDC2, ZBED5, ZBTB48, ZBTB7A, ZCRB1, ZDHHC3, ZFP36L1, ZFYVE21, ZFYVE27, ZMIZ2, ZMYND11, ZNF266, ZNF280D, ZNF316, ZNF350, ZNF354A, ZNF672, ZNF7, ZNF707, ZNF71
